Paper: PMC12329270
Source: Rummagene, which extracts columns of genes from supplementary tables. Genes are given as human symbols even where the study used another organism, and not in the table's order.

Column: BIOT-20-e70092-s007.xlsx-Cluster_1_Decrease-Target_Gene_IDs
Genes (499): AAAS, ABCE1, ABI1, ABI2, ACBD3, ACE2, ACKR3, AHSA1, AKAP8L, ANKRD17, ANPEP, ANXA2, AP1M1, AP3M1, APLN, APOA2, APOBEC3C, ASGR1, ATF7, ATF7IP, ATG12, ATG5, ATP6V0C, AXL, AZI2, BAK1, BANF1, BAX, BCAP31, BECN1, BICD1, BIN1, BNIP1, BNIP3, BNIP3L, BRD2, BRD4, BTRC, BUB1, C1QBP, CACNA1C, CADM1, CALCOCO2, CALM1, CAMLG, CANX, CARM1, CASP8, CAV1, CBX5, CCDC85B, CCDC86, CCL1, CCNA2, CCNT1, CCNT2, CCR3, CCR5, CCR9, CD151, CD200R1, CD4, CD46, CD55, CD80, CD81, CD86, CD93, CDC25C, CDK1, CDK13, CEBPA, CENPA, CENPU, CFH, CFI, CFLAR, CGAS, CHD6, CHMP4B, CLDN1, CLDN6, CLEC1B, CLEC5A, COPB1, COPS6, COPS7A, COPS7B, CPSF4, CR2, CREB1, CREBBP, CRTC2, CRTC3, CTBP1, CTBP2, CTNNB1, CUL1, CUL2, CUL4A, CUL5, CUL7, CXADR, CXCL12, CXCR4, DAG1, DCAF1, DDB1, DDX1, DDX3X, DERL1, DERL2, DHX58, DHX9, DLG1, DMBT1, DNAJB12, DNAJB14, DYNC1I2, DYNLL1, DYNLT1, DYRK1A, E2F1, EED, EFNB2, EGFR, EIF2AK2, EIF2AK4, EIF3A, EIF3D, EIF3M, EIF4A1, EIF4A2, EIF4E, EIF4G1, EIF4H, ELOB, ELOC, EP300, EPHA2, EPS15, ERCC2, ERCC3, EXOC1, F11R, FADD, FAM111A, FBLN1, FBXL2, FBXW11, FBXW7, FDPS, FKBP8, FLT3, FMR1, FOXK1, FURIN, FYN, G3BP1, G3BP2, GADD45GIP1, GAS6, GBF1, GPS2, GRB2, GTF2A2, GTF2B, GYPA, H2AX, HAVCR1, HCFC1, HCFC2, HLA-A, HLA-B, HLA-C, HLA-DRA, HLA-E, HMGB1, HNRNPA1, HNRNPA2B1, HNRNPK, HNRNPU, HSP90AA1, HSPA1A, HSPA1B, HSPA8, HSPB1, HSPD1, HTATIP2, HTR2A, ICAM1, IDE, IFI27, IFIH1, IFIT1, IK, IKBKB, IKBKE, IL16, IL2RB, IL6ST, IPO5, IPO7, IQGAP1, IRAK1, IRF3, ISG15, ITCH, ITGA2, ITGA5, ITGAV, ITGB1, ITGB3, ITGB5, ITSN1, ITSN2, IVNS1ABP, KARS1, KAT2B, KAT5, KCTD5, KDM4A, KDR, KEAP1, KHDRBS3, KIAA0319L, KIN, KLC1, KPNA1, KPNA2, KPNA3, KPNA4, KPNA5, KPNA6, KPNB1, KRT18, KRT19, KRT7, KRT8, LAMP1, LCK, LDLR, LTBR, LYN, MAGI3, MAP3K5, MAP3K7, MAPK1, MAPK3, MAVS, MCRS1, MDM2, MICB, MMP1, MORC3, MOV10, MPDZ, MRE11, MSH6, MSN, MXRA8, NBN, NCAM1, NCKAP1, NDC1, NDUFA13, NECTIN1, NECTIN2, NECTIN4, NEDD4, NEDD4L, NFE2L2, NFKBIA, NFX1, NLRP1, NLRX1, NPC1, NPM1, NRP2, NUP107, NUP133, NUP153, NUP155, NUP160, NUP188, NUP205, NUP210, NUP214, NUP35, NUP37, NUP42, NUP43, NUP50, NUP54, NUP58, NUP62, NUP85, NUP88, NUP93, NUP98, NXF1, OGA, OGT, OPTN, PAAF1, PACS1, PACS2, PAK2, PCBP2, PCNA, PDCD6IP, PDZD8, PI4KB, PIK3R1, PKN2, PLAAT3, PLCG1, PML, POLA1, POLR2E, POM121, POM121C, PPIA, PPP1CA, PRKRA, PRMT6, PSIP1, PSMA3, PSMA4, PSMA7, PSMB1, PSMB2, PSMB3, PSMB5, PSMB6, PSMB8, PSMC3, PSME3, PVR, RAB11FIP4, RAB6A, RAB7A, RACK1, RAD23A, RAD50, RAE1, RAN, RANBP1, RANBP2, RB1, RBCK1, RBL1, RBM15, RBM15B, RBM38, RBX1, RCC1, RCOR1, RELA, RFPL3, RHOA, RICTOR, RIGI, RNF216, RNF8, RNGTT, RPSA, RPTOR, RRAGA, RRP1B, RSAD2, RTN3, RTRAF, RXRA, SAMHD1, SATB1, SCARB1, SCARB2, SCRIB, SEC13, SEH1L, SELPLG, SEPTIN6, SERINC3, SERINC5, SET, SETD2, SF3B2, SGTA, SH3RF1, SHC1, SIRT1, SIVA1, SKP1, SKP2, SLC1A5, SLC20A1, SLC20A2, SLC25A4, SLC25A5, SMAD3, SMU1, SNAPIN, SND1, SNW1, SP1, SP100, SPEN, SRC, SRCAP, SRPK1, SSRP1, STAT1, STAT2, STAT3, STAU1, STING1, SUMO1, SUPT16H, SUPT6H, SUV39H1, SYK, SYNCRIP, SYNGR2, TAF1, TAF4, TAF5, TANK, TAP1, TAP2, TAPT1, TBC1D20, TBK1, TBKBP1, TBP, TDP2, TENT5C, TFRC, TICAM1, TLN1, TMEM134, TMEM250, TNFRSF14, TNFRSF1A, TNPO1, TOP1, TP53, TP73, TPR, TRAM1, TRIM22, TRIM23, TRIM25, TRIM28, TRIM5, TSC2, TSG101, TSPAN7, TUFM, UBE2I, UBE3A, UBN1, UBR4, UBR5, UBXN1, UCKL1, ULBP2, UNG, UPF1, USP11, USP15, USP24, USP7, VAC14, VAPA, VAPB, VDAC1, VIM, VPS29, VPS35, VRK2, WAPL, WASF2, WDR48, WWP1, WWP2, XPO1, XPO5, XRCC5, XRCC6, YIPF4, YTHDF2, YWHAB, YWHAE, ZC3H12A, ZC3H7B, ZFP36, ZMYND11, ZYX

Column: BIOT-20-e70092-s007.xlsx-Cluster_1_Decrease-Target_Gene_Names
Genes (500): AAAS, ABCE1, ABI1, ABI2, ACBD3, ACE2, ACKR3, AHSA1, AKAP8L, ANKRD17, ANPEP, ANXA2, AP1M1, AP3M1, APLN, APOA2, APOBEC3C, ASGR1, ATF7, ATF7IP, ATG12, ATG5, ATP6V0C, AXL, AZI2, BAK1, BANF1, BAX, BCAP31, BECN1, BICD1, BIN1, BNIP1, BNIP3, BNIP3L, BRD2, BRD4, BTRC, BUB1, C1QBP, CACNA1C, CADM1, CALCOCO2, CALM1, CAMLG, CANX, CARM1, CASP8, CAV1, CBX5, CCDC85B, CCDC86, CCL1, CCNA2, CCNT1, CCNT2, CCR3, CCR5, CCR9, CD151, CD200R1, CD4, CD46, CD55, CD80, CD81, CD86, CD93, CDC25C, CDK1, CDK13, CEBPA, CENPA, CENPU, CFH, CFI, CFLAR, CGAS, CHD6, CHMP4B, CLDN1, CLDN6, CLEC1B, CLEC5A, COPB1, COPS6, COPS7A, COPS7B, CPSF4, CR2, CREB1, CREBBP, CRTC2, CRTC3, CTBP1, CTBP2, CTNNB1, CUL1, CUL2, CUL4A, CUL5, CUL7, CXADR, CXCL12, CXCR4, DAG1, DCAF1, DDB1, DDX1, DDX3X, DERL1, DERL2, DHX58, DHX9, DLG1, DMBT1, DNAJB12, DNAJB14, DYNC1I2, DYNLL1, DYNLT1, DYRK1A, E2F1, EED, EFNB2, EGFR, EIF2AK2, EIF2AK4, EIF3A, EIF3D, EIF3M, EIF4A1, EIF4A2, EIF4E, EIF4G1, EIF4H, ELOB, ELOC, EP300, EPHA2, EPS15, ERCC2, ERCC3, EXOC1, F11R, FADD, FAM111A, FBLN1, FBXL2, FBXW11, FBXW7, FDPS, FKBP8, FLT3, FMR1, FOXK1, FURIN, FYN, G3BP1, G3BP2, GADD45GIP1, GAS6, GBF1, GPS2, GRB2, GTF2A2, GTF2B, GYPA, H2AX, HAVCR1, HCFC1, HCFC2, HLA-A, HLA-B, HLA-C, HLA-DRA, HLA-E, HMGB1, HNRNPA1, HNRNPA2B1, HNRNPK, HNRNPU, HSP90AA1, HSPA1A, HSPA1B, HSPA8, HSPB1, HSPD1, HTATIP2, HTR2A, ICAM1, IDE, IFI27, IFIH1, IFIT1, IK, IKBKB, IKBKE, IL16, IL2RB, IL6ST, IPO5, IPO7, IQGAP1, IRAK1, IRF3, ISG15, ITCH, ITGA2, ITGA5, ITGAV, ITGB1, ITGB3, ITGB5, ITSN1, ITSN2, IVNS1ABP, KARS1, KAT2B, KAT5, KCTD5, KDM4A, KDR, KEAP1, KHDRBS3, KIAA0319L, KIN, KLC1, KPNA1, KPNA2, KPNA3, KPNA4, KPNA5, KPNA6, KPNB1, KRT18, KRT19, KRT7, KRT8, LAMP1, LCK, LDLR, LTBR, LYN, MAGI3, MAP3K5, MAP3K7, MAPK1, MAPK3, MAVS, MCRS1, MDM2, MICB, MMP1, MORC3, MOV10, MPDZ, MRE11, MSH6, MSN, MXRA8, NBN, NCAM1, NCKAP1, NDC1, NDUFA13, NECTIN1, NECTIN2, NECTIN4, NEDD4, NEDD4L, NFE2L2, NFKBIA, NFX1, NLRP1, NLRX1, NPC1, NPM1, NRP2, NUP107, NUP133, NUP153, NUP155, NUP160, NUP188, NUP205, NUP210, NUP214, NUP35, NUP37, NUP42, NUP43, NUP50, NUP54, NUP58, NUP62, NUP85, NUP88, NUP93, NUP98, NXF1, OGA, OGT, OPTN, PAAF1, PACS1, PACS2, PAK2, PCBP2, PCNA, PDCD6IP, PDZD8, PI4KB, PIK3R1, PKN2, PLAAT3, PLCG1, PML, POLA1, POLR2E, POM121, POM121C, PPIA, PPP1CA, PRKRA, PRMT6, PSIP1, PSMA3, PSMA4, PSMA7, PSMB1, PSMB2, PSMB3, PSMB5, PSMB6, PSMB8, PSMB9, PSMC3, PSME3, PVR, RAB11FIP4, RAB6A, RAB7A, RACK1, RAD23A, RAD50, RAE1, RAN, RANBP1, RANBP2, RB1, RBCK1, RBL1, RBM15, RBM15B, RBM38, RBX1, RCC1, RCOR1, RELA, RFPL3, RHOA, RICTOR, RIGI, RNF216, RNF8, RNGTT, RPSA, RPTOR, RRAGA, RRP1B, RSAD2, RTN3, RTRAF, RXRA, SAMHD1, SATB1, SCARB1, SCARB2, SCRIB, SEC13, SEH1L, SELPLG, SEPTIN6, SERINC3, SERINC5, SET, SETD2, SF3B2, SGTA, SH3RF1, SHC1, SIRT1, SIVA1, SKP1, SKP2, SLC1A5, SLC20A1, SLC20A2, SLC25A4, SLC25A5, SMAD3, SMU1, SNAPIN, SND1, SNW1, SP1, SP100, SPEN, SRC, SRCAP, SRPK1, SSRP1, STAT1, STAT2, STAT3, STAU1, STING1, SUMO1, SUPT16H, SUPT6H, SUV39H1, SYK, SYNCRIP, SYNGR2, TAF1, TAF4, TAF5, TANK, TAP1, TAP2, TAPT1, TBC1D20, TBK1, TBKBP1, TBP, TDP2, TENT5C, TFRC, TICAM1, TLN1, TMEM134, TMEM250, TNFRSF14, TNFRSF1A, TNPO1, TOP1, TP53, TP73, TPR, TRAM1, TRIM22, TRIM23, TRIM25, TRIM28, TRIM5, TSC2, TSG101, TSPAN7, TUFM, UBE2I, UBE3A, UBN1, UBR4, UBR5, UBXN1, UCKL1, ULBP2, UNG, UPF1, USP11, USP15, USP24, USP7, VAC14, VAPA, VAPB, VDAC1, VIM, VPS29, VPS35, VRK2, WAPL, WASF2, WDR48, WWP1, WWP2, XPO1, XPO5, XRCC5, XRCC6, YIPF4, YTHDF2, YWHAB, YWHAE, ZC3H12A, ZC3H7B, ZFP36, ZMYND11, ZYX

Column: BIOT-20-e70092-s007.xlsx-Cluster_1_Decrease-GO_0006913_nucleocytoplasmic_transport
Genes (32): AAAS, NDC1, NPM1, NUP107, NUP133, NUP153, NUP155, NUP160, NUP188, NUP205, NUP210, NUP214, NUP35, NUP37, NUP42, NUP43, NUP50, NUP54, NUP58, NUP62, NUP85, NUP88, NUP93, NUP98, POM121, RAE1, RANBP1, RANBP2, SEC13, SEH1L, TPR, XPO1

Column: BIOT-20-e70092-s007.xlsx-Cluster_1_Decrease-GO_0045087_innate_immune_response
Genes (64): ANKRD17, APOBEC3C, AXL, C1QBP, CD46, CD55, CFI, CGAS, CLEC5A, DDX1, DDX3X, DHX58, DHX9, DMBT1, FADD, FYN, G3BP1, G3BP2, HLA-A, HLA-B, HLA-C, HLA-E, HMGB1, IFI27, IFIH1, IKBKB, IPO7, IRAK1, IRF3, ISG15, ITCH, KAT5, LCK, LYN, MAP3K5, MAVS, NEDD4, NLRP1, NLRX1, OPTN, PCBP2, PML, RELA, RFPL3, RSAD2, SAMHD1, SERINC3, SERINC5, SKP2, SRC, SRPK1, STING1, SYK, TBK1, TICAM1, TNFRSF14, TRIM22, TRIM23, TRIM25, TRIM28, TRIM5, XRCC5, XRCC6, YTHDF2

Column: BIOT-20-e70092-s007.xlsx-Cluster_1_Decrease-GO_0051607_defense_response_to_virus
Genes (43): APOBEC3C, AZI2, BECN1, BNIP3, BNIP3L, CGAS, CXADR, DDX1, DMBT1, EIF2AK2, EIF2AK4, EXOC1, FADD, G3BP1, IFI27, IFIH1, IFIT1, IKBKE, IRF3, ISG15, ITCH, MAVS, MOV10, NLRP1, PCBP2, RELA, RSAD2, SAMHD1, SERINC3, SERINC5, SETD2, SKP2, STAT1, STAT2, STING1, TANK, TBK1, TBKBP1, TICAM1, TRIM22, TRIM5, ZC3H12A, ZMYND11

Column: BIOT-20-e70092-s007.xlsx-Cluster_2_Virus_titer-like-Target_Gene_IDs; BIOT-20-e70092-s007.xlsx-Cluster_2_Virus_titer-like-Target_Gene_Names
Genes (108): ABCE1, ABI1, ABI2, ANKRD17, APOBEC3C, AXL, BAK1, BANF1, BNIP3L, BUB1, CACNA1C, CALCOCO2, CAMLG, CANX, CD4, CD55, CENPA, CFLAR, CHMP2A, COPS7A, CPSF4, CRTC3, CXCR4, DAG1, DERL1, E2F1, EED, EIF4A1, EIF4A2, ELOC, FBLN1, FBXW11, FKBP8, FOXK1, FURIN, G3BP1, G3BP2, GTF2B, GTF2E1, HLA-B, IL6ST, IQGAP1, ITCH, ITGAV, ITGB1, ITGB3, KARS1, KAT5, KCTD5, KIAA0319L, KRT8, LDLR, MAGI3, MAPK1, MDM2, MICB, MSN, NECTIN1, NFE2L2, NFX1, NUP155, NUP210, NUP35, NUP43, NUP93, OGA, PACS1, PDGFRA, PDZD8, POLR2E, POM121C, PPIA, PPID, PRMT6, PSMB1, PSMB6, PSME3, RBX1, SCARB2, SERINC3, SLC1A5, SLC20A1, SLC25A6, SMU1, SNAPIN, STAT1, STAT3, SUMO1, SUPT16H, SYNCRIP, SYNGR2, TAF1, TBC1D20, TLN1, TNPO1, TRAM1, TRIM28, TYRO3, ULBP3, VAPA, VPS29, WAPL, WDR48, XRCC5, XRCC6, YWHAB, YWHAE, ZC3H7B

Column: BIOT-20-e70092-s007.xlsx-Cluster_2_Virus_titer-like-GO_0043161_proteasome-mediated_ubiquitin-dependent_protein_catabolic_process
Genes (10): DERL1, FBXW11, ITCH, KAT5, KCTD5, MDM2, NFE2L2, PSMB1, PSMB6, RBX1

Column: BIOT-20-e70092-s007.xlsx-Cluster_2_Virus_titer-like-GO_0006915_apoptotic_process
Genes (14): BAK1, BUB1, CFLAR, CXCR4, FKBP8, ITCH, KAT5, MAGI3, MAPK1, MDM2, PPIA, PPID, PSME3, SLC25A6

Column: BIOT-20-e70092-s007.xlsx-Cluster_2_Virus_titer-like-GO_0045087_innate_immune_response
Genes (13): ANKRD17, APOBEC3C, AXL, CD55, G3BP1, G3BP2, HLA-B, ITCH, KAT5, SERINC3, TRIM28, XRCC5, XRCC6

Column: BIOT-20-e70092-s007.xlsx-Cluster_3_Increase-Target_Gene_IDs
Genes (70): ABI2, ATF7IP, BCAP31, BRD2, BRD4, C1QBP, CALM1, CARM1, CBX5, CD4, DERL1, EFNB2, EIF4H, EP300, FKBP8, FOXK1, FURIN, G3BP1, HNRNPU, HSPD1, IDE, KPNA6, KRT18, LDLR, MAGI3, MAPK1, NFE2L2, NOP53, NUP155, NUP42, NUP93, OGT, PACS1, PACS2, PAK2, PDCD6IP, PDGFRA, PLAAT3, POLR2E, PPIA, PSMB9, RCOR1, RHOA, RNF216, RTRAF, SEC13, SET, SNW1, STAT2, STAU1, SUMO1, SYNCRIP, TAF4, TANK, TAP2, TLN1, TP53, TRIM25, TRIM28, TRIM6, TYRO3, UBR4, UPF1, WWP2, XRCC5, XRCC6, YIPF4, YWHAE, ZC3H7B, ZFP36

Column: BIOT-20-e70092-s007.xlsx-Cluster_3_Increase-Target_Gene_Names
Genes (71): ABI2, ATF7IP, BCAP31, BRD2, BRD4, C1QBP, CALM1, CARM1, CBX5, CD4, DERL1, EFNB2, EIF4H, EP300, FKBP8, FOXK1, FURIN, G3BP1, HNRNPU, HSPD1, IDE, KPNA6, KRT18, LDLR, MAGI3, MAPK1, MICA, NFE2L2, NOP53, NUP155, NUP42, NUP93, OGT, PACS1, PACS2, PAK2, PDCD6IP, PDGFRA, PLAAT3, POLR2E, PPIA, PSMB9, RCOR1, RHOA, RNF216, RTRAF, SEC13, SET, SNW1, STAT2, STAU1, SUMO1, SYNCRIP, TAF4, TANK, TAP2, TLN1, TP53, TRIM25, TRIM28, TRIM6, TYRO3, UBR4, UPF1, WWP2, XRCC5, XRCC6, YIPF4, YWHAE, ZC3H7B, ZFP36

Column: BIOT-20-e70092-s007.xlsx-Cluster_3_Increase-GO_0045892_negative_regulation_of_DNA-templated_transcription
Genes (13): ATF7IP, CBX5, FOXK1, RCOR1, SET, SNW1, SUMO1, TP53, TRIM28, TRIM6, WWP2, XRCC5, XRCC6

Column: BIOT-20-e70092-s007.xlsx-Cluster_3_Increase-GO_0000122_negative_regulation_of_transcription_by_RNA_polymerase_II
Genes (13): ATF7IP, C1QBP, CBX5, EP300, FOXK1, HNRNPU, NOP53, OGT, SNW1, TP53, TRIM28, WWP2, ZFP36

Column: BIOT-20-e70092-s007.xlsx-Cluster_3_Increase-GO_0006915_apoptotic_process
Genes (13): BCAP31, C1QBP, EP300, FKBP8, MAGI3, MAPK1, OGT, PACS2, PAK2, PDCD6IP, PPIA, RNF216, TP53

Column: BIOT-20-e70092-s007.xlsx-Cluster_4_Late_increase-Target_Gene_IDs; BIOT-20-e70092-s007.xlsx-Cluster_4_Late_increase-Target_Gene_Names
Genes (70): ACBD3, ANKRD17, ANPEP, BRD2, CALM1, CAMLG, CANX, CBX5, CD81, CFLAR, CGAS, CTNNB1, DDX11, DDX3X, EIF3A, EIF4A1, EIF4A2, EP300, G3BP1, G3BP2, GBF1, GRB2, HLA-E, HNRNPU, IPO5, ITGB1, KAT2B, KLC1, KPNA1, KPNA4, KPNA6, KRT8, MAGI3, MDM2, MSH6, NCKAP1, NECTIN4, NPM1, NUP35, NUP50, PACS2, PLAAT3, POM121C, PSME3, RAB7A, RBM38, SATB1, SEH1L, SET, SLC1A5, SLC25A5, SMARCB1, SNAPIN, SNW1, SP1, SSRP1, SUMO1, SYNGR2, TNPO1, TP53, TRIM22, TRIM23, TRIM25, UBE2I, UBR4, VPS35, WASF2, XPO1, YWHAE, ZFP36

Column: BIOT-20-e70092-s007.xlsx-Cluster_4_Late_increase-GO_0006606_protein_import_into_nucleus
Genes (8): IPO5, KPNA1, KPNA4, KPNA6, NUP50, POM121C, TNPO1, TP53

Column: BIOT-20-e70092-s007.xlsx-Cluster_4_Late_increase-GO_0051028_mRNA_transport
Genes (6): G3BP2, NUP35, NUP50, POM121C, SEH1L, ZFP36
